Source: Rummagene, which extracts columns of genes from supplementary tables. Genes are given as human symbols even where the study used another organism, and not in the table's order.

Genes (436): SIRPB2, ZDHHC5, LONP2, ZGPAT, MED16, SCARB2, HPCAL1, NDUFV2, SF1, TFE3, WDR11, SMG9, BCL7B, SP2, FLOT2, NT5C2, RAB1B, GUCD1, CNPPD1, PIEZO1, CLK1, CTDSP1, LMF2, HEG1, KLF10, RCSD1, PRDM2, MAN2B2, NRBP1, RAB6A, SH3TC1, TNPO1, USF1, NADSYN1, CENPT, CYFIP2, ENTPD4, MUC16, SUPT5H, ARHGEF2, PHF12, TCF7L2, MYL12B, ARRDC1, MTMR14, FIP1L1, TCIRG1, LDHA, GNS, RTN3, TESK1, MRPL23, UHMK1, PYGO2, ITGB2, GNL3L, TMED7, FBH1, MIEN1, FOSL2, TSPAN14, INTS5, ZNF185, LRCH4, FOXJ2, RHOT2, SIGLEC5, NFX1, ZBTB16, TRAPPC9, OPRL1, ZMIZ1, TEN1, DHTKD1, SNX4, MGAT1, ARHGAP4, CDC42EP4, RPH3A, LRRC25, PPP2R5D, ITPRIP, TOR1A, EMC6, HPS1, RANBP10, ABHD14B, PDIA6, UBASH3B, RNF141, XRN1, IRF2BP2, EMC8, TACO1, PLAGL1, DOK3, ZNG1B, ATP5MC3, PLXNA2, GAK, ADGRE1, SNAPC2, STRN4, TMCC3, IDH2, USB1, SMAP2, PLD2, SELENOK, SLC8B1, LRRC8D, RALB, HSPA4, TRIM8, BSG, INPP5K, TSKS, RPA2, PRR5L, NCKAP1L, BET1L, ARHGAP1, FLII, TPM3, RIOK3, SMAD1, MYDGF, NLE1, TAX1BP3, GUCY1B1, AP1B1, ANPEP, HCFC1, NCOA5, ZXDB, LASP1, PRMT2IP, MYO1G, AKR7A2, CRELD2, IFNAR2-IL10RB, RASSF5, ADD2, SHC1, C1orf159, TMBIM6, RPS6KA1, JADE2, COP1, MKNK1, ZNF319, IL12RB1, PBRM1, BCL2, GGACT, COA3, CSGALNACT2, SEC16A, PDLIM5, ILRUN, TXLNA, ARAP3, ZBTB25, PLK3, LFNG, FGFRL1, PLEC, SEZ6L, CEP164, KLF12, SRC, FBXW11, GRB2, HMOX2, KDELR1, ARAP1, SLC16A3, SYTL3, RPS19BP1, CYP51A1, SCYL1, SORD, DAPK1, SLC43A2, UBAP2, PIP5K1A, WASF2, WDTC1, LPP, HERC2, MED24, ACO2, ARHGEF1, AP1G2, TUT1, EIF1, VPS18, ECHDC2, URB1, EIF2AK2, FGD3, NOTCH1, ARHGAP32, TRA2B, MAP4K2, SIGLEC10, TAF6, RELT, SQOR, TNFRSF14, CBLL1, NUMB, MED12, JAK3, OPN3, RNF122, MAP3K11, ATP1A1, EMILIN2, PYCR2, TBCB, SCAF4, G6PC3, IFT27, UBAP2L, CSF2RA, RASGRP4, SPATA13, TP53I11, MCOLN1, USP49, ANXA11, ABCD1, EEF1A1, BAG6, NFAM1, SLC44A1, STK38, SH3BP2, DNAJB1, LARP7, FXYD5, TAPBP, DGKG, PCBP1, EEFSEC, PELI1, NBEAL2, NIPA2, MLC1, TBC1D9B, CYBB, CCDC124, SLC46A1, POU2F2, RPUSD1, MAST3, DNASE1L3, TSC22D2, TIAM2, PIP4K2B, DNAJB9, GOLGA4, ELF4, MAPK7, POLR2A, MMGT1, AP5S1, CYP1B1, SUSD6, MAU2, RARA, DNMBP, TOLLIP, RIN3, RAB11A, VPS51, FUT7, HS1BP3, P2RY1, CD163, RHBDD2, LYPLA2, SFXN5, TUBB4B, PPP2CA, NEURL1, ATXN2, RASGEF1B, TESK2, ZFAND5, PWWP2A, FCGR2A, RNF40, BIN2, FNIP1, TSEN34, RNF149, RAB14, TSPYL4, ATP13A1, IRF5, ITPK1, FPGS, SRRM2, MAP1S, FBXL15, PTPN1, RAB5B, DYM, CCDC24, SCAMP2, TCTN1, SCRN1, TMEM70, SUMF2, SGSM2, SPATA6, SLC41A3, SETD1B, CHPF2, TMTC1, TMEM94, NUCB1, QRICH1, RHOA, PKN1, SF3A3, ADA, GPI, ATF4, PSMA7, CLCF1, CALCOCO1, YBX3, XYLT2, RNF144B, CELF2, HMOX1, AP2A1, ATP5MJ, ALOX5, MSL1, RNF24, RXRA, ATG13, NECAP1, SH2D3C, NID1, VPS53, MRPL28, ITGAL, C10orf105, USP39, QSOX1, VDAC2, STX16, LILRB1, TXN, BCL2A1, DEDD2, KRABD4, TIPARP, MRPS12, PCM1, VSIR, PPP3CC, ITGAX, AUP1, HK3, SLC19A1, TBC1D25, CROCC2, BLTP3A, SSH2, MACROH2A1, TNFRSF8, HGS, COPG2, RNASEK, LRP1, CD44, EXOC8, DAG1, REL, TSC2, LILRA5, SNX27, CIC, MGRN1, CTR9, NECAB3, CD68, DIP2B, FAM53B, PTX4, MSN, XYLT1, PEDS1-UBE2V1, VHL, CNP, USP36, RNPS1, TTLL3, VEZF1, PSME3, MAPKAPK3, RGS3, WDFY3, GIMAP8, CDKN1A, CKAP4, BMF, DPF2, ELL, PFKFB4, ARMC7, MAFB, ERGIC1, KCNAB2, G6PD, PLXNB2, STAT6, MBD6, CYB561, CLASRP, GORASP1, DPP9, CHST7, LILRA1, FOS, MAP2K3, YPEL2, PAG1, ARFRP1, PPM1F
Column: 41467_2020_16217_MOESM10_ESM.xlsx-mDC_negative_module-Unnamed_2
Caption: analyzed cell populations. As demonstrated in Fig. 5a, Supplementary Fig. 3a, and Supplementary Data **7**  Supplementary Data 7

Genes (328): SRSF3, PRPF31, NECTIN1, CAMSAP1, CUL7, CD300LF, PPP6R1, INPP5D, LEPROT, STIM1, POLE4, IL16, HMGN3, USP21, RNF25, ABCC5, CMTM7, SECTM1, PSMB9, PHAF1, CBL, C3, NOL4L, TMEM138, GSR, CLEC4F, SNX1, MOV10, CRKL, PLCB2, PABPC1, NDUFA12, ARHGAP17, NXF1, HERC6, HYCC1, PPP6C, DNASE1L1, UBA2, LRP10, CISD1, TRIB3, ANKRD17, KLF11, OSBPL7, MYO1F, OXR1, EMC3, NPIPB5, FNTA, PIAS1, CDC50A, HMGB2, LDAH, NBR1, SKIC3, TTC13, SEMA4D, PTBP3, THAP4, PPME1, SLC44A2, TUSC2, RPS16, FURIN, GADD45GIP1, FOXP1, MCUB, AARSD1, NUP188, UBE2L6, ZFHX3, SVIL, ARPC5L, TM9SF4, NAGA, TALDO1, CD4, SP1, COL9A2, CRTC1, TENT2, EAF2, CLK3, SH3BP5, ARNT, TNKS2, CEP112, NOL6, LTB, PLEKHM1, P2RX5, PRKCI, PNN, MAGEF1, H1-3, OSGIN1, PSAP, SRCAP, SLC24A4, MRPL10, RAB11FIP4, MYH9, NFAT5, FTO, CYBRD1, SLC35A1, CLCN7, DNAJC15, FMNL3, NCOA2, HNRNPK, CXCL16, FAH, PCDH12, SFT2D2, CFL1, ANP32A, SLMAP, AGO1, BRD4, UNC119, ANO10, PLK2, ARHGAP26, KIAA0232, PCNT, MECP2, GRK3, NT5C3B, ACO1, NDST1, TMEM39B, FAM110A, RANBP3, HYI, ATG9A, ARPC4, ATP5MC1, PAFAH2, RNF10, CALCOCO2, SUV39H1, FAM8A1, MAN2C1, RPS21, ORC4, TSEN2, FCGR3A, STIP1, MLEC, LAIR1, C2CD3, BICRAL, ZNF207, WDHD1, COPG1, AIM2, VDR, BCL2L11, FBLN2, TPT1, FRY, NAMPT, GFI1B, PECAM1, POFUT1, UBE2O, FBXO38, URB2, NME4, CEP128, CRTC2, MLLT1, CLK2, TPM4, SH3BGRL3, NDUFB10, KLF2, PARP6, TBCD, GPA33, TMEM102, GATAD2A, JTB, PPIL4, FKBP2, ITGA5, NHSL2, TNFRSF1A, SIPA1L1, INTS3, ADGRE2, SLC48A1, MRTFA, CDC27, OTUB1, VCP, NLRP12, ZNF526, TRAPPC6A, NLRX1, MS4A14, NBN, SMAD5, NCF2, SPTBN1, TMEM120A, USP13, MS4A7, SRPRA, INKA2, CSF1R, BAIAP2, NOL10, USP15, RNF103, LYN, NIN, DCAF8, NEMF, ATP6V1D, MRPL51, GSTK1, ZNF764, RGPD8, GNG2, POTEE, PTGS1, SLC37A4, ZER1, PILRA, LOC102724594, TET2, INTS10, MTDH, CLEC4C, PCIF1, MAPK1IP1L, EIF2B3, CCT3, C6orf62, RELL2, DIP2A, TBXAS1, MMEL1, NFE2L2, ST6GAL1, TOR3A, SELPLG, MYO10, BBX, STX3, C11orf24, UBA6, GOLM1, FAM219B, BRD3OS, HHEX, TESC, RBX1, FIBCD1, FLYWCH1, CRAMP1, ARF4, ATF7, LAPTM5, PIK3IP1, GGA3, EIF4B, EIF4G2, IRF1, UBE2F, JMJD1C, MOB1A, H2AZ1, FHL3, DUSP1, LIMD1, SGTA, MCCC1, GOLGA8A, FGD6, TRPM7, ZNF41, ANO8, ACADM, ELOVL1, METTL3, TIMM10, RCBTB2, PRKAG2, AGTRAP, EIF4A1, ALKBH5, SFXN3, GYS1, HLA-C, BEGAIN, AKT3, TMEM14A, ACCS, PDK4, LGALS2, CSNK2A1, HMBS, PIK3CD, PSMB6, MYO7B, IL10RA, WDR5, KCNN4, PPM1L, OGG1, HSPA9, MTSS1, FYB1, CEBPD, ACADVL, KANSL3, VPS35, RUBCN, MIGA2, CYB5R3, TNFRSF1B, CHSY1, MRPL58, RC3H1
Column: 41467_2020_16217_MOESM10_ESM.xlsx-mDC_negative_module-Unnamed_3
Caption: analyzed cell populations. As demonstrated in Fig. 5a, Supplementary Fig. 3a, and Supplementary Data **7**  Supplementary Data 7

Genes (281): CUTA, PPP2R3C, RFC5, CPVL, LMAN2, HSPE1, SMIM26, CTSS, MS4A6A, B2M, CCNH, RRP9, MMP17, SH3PXD2A, HACL1, RPL3, PPP1R14A, UTP6, XBP1, TNFAIP1, PEBP1, SCCPDH, CD244, WSB1, RAB34, NFKB1, HMGCL, RPS11, HEMK1, VAMP8, FABP5, SLITRK4, MYLIP, DVL2, TMEM164, BST2, CNPY2, HIGD1A, CRIP3, SAP18, SEPTIN7, UROD, BIK, TXNDC9, NOAZFP, NEDD8, SKIC8, CD46, TRIAP1, SNRPG, EIF2S3, JMJD8, MRPS23, PIGS, GABARAPL2, HERC3, NANS, PNRC2, TOP2B, MSR1, ANKRD52, COPS3, PSMD13, SUB1, SCN9A, DCAF13, SIDT2, AP2S1, TPD52, CTSB, BIN1, COMMD3, ZNF202, SUGP1, CHMP1B, ILF2, TIMMDC1, PON2, SIGLEC7, RPL7, DNAAF10, UHRF2, CD99, GSTO1, TSPAN2, TMCC1, PXN, RNF13, SPATA20, LTN1, PEX2, LILRB5, PSMB3, RAD51C, ZNF274, SLC2A11, SIPA1L3, CDH23, IGSF6, SIGLEC14, S100A8, DBI, RGS2, TFIP11, BUD13, LILRB2, FDPS, HPS4, HNRNPR, SULF2, S100A4, CNDP2, CD14, PPA1, RBM23, RPL38, RPL23, SLC25A26, TMEM156, MAP3K7CL, NMD3, ATP5PO, AK6, UQCRH, UGDH, INTS9, PARK7, MFF, NOPCHAP1, PSMA3, TXNDC17, DEGS1, PIK3CA, NUAK2, WAPL, RPL34, HENMT1, GSTM1, GALNT4, CDA, CCDC32, SAMD9L, EPS15, POTEJ, APOBEC3D, MRPL22, RBM8A, TAF9, METTL9, LY86, PAOX, NSMF, ALDH1B1, CD72, RPL28, SUSD3, C1orf216, NME6, OTULINL, NUP50, HNRNPA2B1, PPHLN1, TFEC, KCTD11, SYMPK, SNRPE, NUBPL, HBS1L, EVI2B, CALM2, TIMM17A, SPINT2, XRCC1, WARS1, TM9SF2, DENND1B, HELQ, EIF5B, GLS, CD180, S100A9, LAMTOR5, ZC3H10, ACAA2, DYNLL1, EIF2S1, TRAPPC3, HINT1, MYL6B, LPCAT2, ARHGAP15, PRPF40B, ALDH18A1, ARMC1, LST1, ANXA1, RANBP2, SMDT1, STUB1, PFDN2, PRKAB1, INIP, BTN2A2, TUBB6, EI24, LTA4H, VBP1, BLVRB, MORF4L2, APTX, RPLP2, RFXANK, DUSP6, POP4, AP1G1, MYL6, NDUFB2, RPL36AL, DECR1, RPL36A, CRYZ, IDO1, POMP, CYCS, DHODH, RAB10, TMEM131L, GGNBP2, TPI1, DDX1, ECHDC1, CD69, ARL4C, METTL14, ANXA6, SLC38A2, RPS2, TASL, POLR2G, PLBD1, CCR2, ATP5PF, CSPP1, CES1, ELOC, SEPHS2, RDH11, MEGF8, MMADHC, CACNA2D3, POP5, PARL, OSTC, CDCA7L, GAS6, THOC6, TIRAP, TCTA, BAZ2B, PNP, MRPL13, ZNF559, RNF4, SSBP1, RAB4A, KRT10, LAT2, SELL, THOC7, FCER1G, TXNIP, TMEM205, DSE, PHB1, CD63, CHTF18, TMED7-TICAM2, ALG14, TRIM21, S100A11, SNRPD2
Column: 41467_2020_16217_MOESM10_ESM.xlsx-mDC_negative_module-Unnamed_4
Caption: analyzed cell populations. As demonstrated in Fig. 5a, Supplementary Fig. 3a, and Supplementary Data **7**  Supplementary Data 7

Genes (166): NCKAP5L, NR4A1, SP2, ARAP1, RIN1, GPR35, PRAM1, ARSA, NFKBID, SLC17A9, PRKRA, LRP1, ATXN2, ATF3, ARAF, SIRPB2, DDIAS, PRMT2IP, GALNT7, HCFC1, MAP3K11, MYCL, CALCOCO1, PHLDB1, ARHGAP17, ADAR, GPKOW, SLC19A1, TSC2, TMEM176A, MED15, NDEL1, ALOX5AP, GPSM3, HYOU1, SH2B2, CCDC144A, CYTIP, TRAPPC3, KLF10, CDC42EP2, ZMIZ2, SEC24C, ZC3H12A, ATP2A3, AGAP3, CIITA, SEC24B, KLHL12, NBEAL2, SF3A2, PROSER1, JUNB, PPP6R1, EMC10, VAT1, SIPA1L3, ZNF875, LILRB2, ZNF595, ULK3, CSF3R, MGRN1, USB1, RHOT2, DOK3, SLC30A9, MED25, CUX1, TBC1D10B, SLC27A1, MINK1, PNPLA8, RNF126, HS1BP3, GPBAR1, KDM6B, CACNB4, MPEG1, RAB1B, RFK, AAK1, PNP, GOLGA8N, SRRM2, NDUFS2, WDTC1, MYH9, GNB5, DDX39B, AKNA, MAP1S, CIC, FOLR3, SRGAP1, NFATC1, SLC2A6, CATSPER2, TTYH2, NAA60, CLN6, LTBR, SRCAP, AP5B1, ANGEL1, IFI35, SPTBN5, TRAFD1, MRTFA, TICAM1, PID1, DNTTIP2, PNPLA6, CPSF3, MTMR11, TRIM8, DIAPH1, VAMP7, BCL3, EIF5, SEPTIN5, EIF4EBP2, HLA-DPA1, EDC4, CCDC97, RMI1, WAS, TFEB, GANAB, TPM1, TTYH3, TRIM52, CLASRP, BCAT1, SLC12A6, MOB3B, PLAGL2, ZNF622, HGS, VAMP2, UNC13D, BET1L, ATF6B, LIMS2, DENND1C, SF3B4, MUC16, ARID5A, MCTP2, PCNX3, GORASP2, RIPOR1, SPI1, ARHGAP27, ZNF296, AP4B1, TMEM176B, EIPR1, ZNF84, MAP4K2, GGA1, PLIN2, PITPNM1, PDCD6, RASGRP4, PAN3
Column: 41467_2020_16217_MOESM10_ESM.xlsx-mono_negative_module-Gene_names_in_modules_determined_by_WGCNA_in_monocytes_of_ZIKV-uninfected_patients
Caption: analyzed cell populations. As demonstrated in Fig. 5a, Supplementary Fig. 3a, and Supplementary Data **7**  Supplementary Data 7

Genes (114): MMUT, ATF7, CEP152, TIMM22, CS, ARHGDIA, ESAM, HSPA13, ATG5, NUDT19, CTSW, PACS1, NFAM1, FBXO3, EIF4A3, ATXN2L, DCPS, LILRA6, IDH1, STAT6, SMARCC2, HSF1, ARMCX6, PPT1, IL10RA, ZNF444, ANKRD52, ADA2, ARRDC3, GRINA, MSMO1, TNFAIP2, TVP23B, SRGAP2, TMC8, NSF, ZFP36L1, LHFPL4, HENMT1, DUS2, ZFP36, NCAPD2, IFIT3, DPYSL2, ING3, PHF12, ZBED3, IMPA1, RCBTB2, GTPBP4, ADA, TMEM184B, PLAGL1, SCAF4, GPC4, ANKRD13A, MIER2, STAR, NCOR2, KLHL2, BHLHE40, NIP7, TBK1, CORO7, CCNI, LSS, PPP1R15A, MYLK3, DAGLA, BKGD, ZSCAN26, ZNF687, HNRNPA1L2, LAMTOR2, ZNF766, REEP4, EMC7, MUTYH, RGS19, PIP4K2B, CFAP20, PSME3, HMGA1, NFKBIA, EAPP, LIMD2, PSKH1, CZIB, ST3GAL6, PLK2, SRC, CASP2, FKBP8, VSIR, HIBADH, GABPA, ZBTB7B, RARA, ARL4A, BAZ2A, PLEKHO2, PLPPR2, FSIP2, CRTC1, GLE1, ZNF337, LILRA1, AP2A1, IFIT2, IFIT1, PLEC, ABHD10, ALG1, RASA4B
Column: 41467_2020_16217_MOESM10_ESM.xlsx-mono_negative_module-Unnamed_1
Caption: analyzed cell populations. As demonstrated in Fig. 5a, Supplementary Fig. 3a, and Supplementary Data **7**  Supplementary Data 7

Genes (109): CNN2, ZNF384, ITGAX, IL10, ZC3H3, AP1B1, ZDHHC4, PIEZO1, MYO1F, STK24, ATP6V0A1, UBQLN2, TNFRSF1B, UBTD1, ERGIC1, NFIC, RAB5B, TSPAN14, ADGRE5, FLOT2, CCDC47, RAD23A, EIF4G2, SORBS3, DDX17, RUVBL1, ACTR2, GRN, KDM5A, PLCG1, SNRPA, ZYX, AGPAT1, MAPK7, PPP2CA, RNF10, LDLRAD3, OTUD5, EPN1, PML, CENPT, ACKR3, ERMARD, LTB4R, PXN, CCL22, UNC119, YPEL5, THUMPD1, CASC3, CAPS, RIT1, COTL1, LZTR1, LENG8, MLF2, QRICH1, PRKCSH, CSF1R, CD37, EEF1A1, TUBA8, FGR, DNM2, MYADM, CD4, FOXJ2, CDK16, POLM, CDKN1A, SEMA4A, RAB11FIP1, GK5, UBAP2L, RAB7A, AGFG2, COBLL1, PCIF1, HNRNPA1L3, ZNF268, RNF24, KMT2D, NKIRAS2, INTS1, ZNF764, FXYD5, HMBS, SEC22C, CLK1, PIGN, PDE4A, LMO7, AHNAK, LILRB3, MSN, PCID2, LIMD1, ESYT1, NHERF1, SERPINA1, SUSD6, TPM3, FHL3, FCGR1A, ACCS, ALG12, TMEM70, NAGA, ABHD14B
Column: 41467_2020_16217_MOESM10_ESM.xlsx-mono_negative_module-Unnamed_2
Caption: analyzed cell populations. As demonstrated in Fig. 5a, Supplementary Fig. 3a, and Supplementary Data **7**  Supplementary Data 7

Genes (42): RPS3, RPL37, RPL27A, PABPC1, RPL28, RPS11, ZHX1, RPL19, BCORL1, NCKIPSD, RPL10, LMAN2L, RPL18A, RPS20, P2RX7, RPS16, HBP1, RPL37A, RGS2, SPDYE2, RPS27A, CD74, RPS21, RPL14, EEF1G, RPS13, PIP4K2A, RPSA, RPL12, ZZZ3, PLP2, ZNF559, TMEM208, RPLP2, RPL36A, IKZF2, RPL23A, RPL27, RPL13A, PPP2R1B, RPL41, TPT1
Column: 41467_2020_16217_MOESM10_ESM.xlsx-mono_negative_module-Unnamed_3
Caption: analyzed cell populations. As demonstrated in Fig. 5a, Supplementary Fig. 3a, and Supplementary Data **7**  Supplementary Data 7

Genes (68): LASP1, SH3BGRL3, LILRB1, CASS4, SYNGR2, PNPLA2, PPM1H, SNAI3, LAPTM5, LILRA5, RAB11B, DCAF5, ANPEP, TMEM109, CTDSP1, RPL5, C12orf57, VCAN, R3HDM4, TAPBP, BCOR, POLR2A, CORO1A, SCAP, IL16, C1orf162, PEDS1, SPNS1, EEF2, ITPRIP, GDE1, GDI1, ATF4, JPH4, EEF1B2, CHCHD1, ACTB, ATP6V0C, FOSB, TCIRG1, SLC43A2, CYP2S1, DEDD2, TPP1, PLEKHG2, STRN4, SCAMP2, GAA, RIN3, BRD2, KHSRP, SF1, SELPLG, RAB6A, IRF5, ITGA4, RPL4, CAPN1, RPL13, DELE1, PLEKHM1, CCDC9B, GRK2, HCAR2, C2, POP4, CFL1, ANKMY1
Column: 41467_2020_16217_MOESM10_ESM.xlsx-mono_negative_module-Unnamed_4
Caption: analyzed cell populations. As demonstrated in Fig. 5a, Supplementary Fig. 3a, and Supplementary Data **7**  Supplementary Data 7

Genes (156): PGAP6, S100A8, RAB24, TMEM175, MYCL, POLR3E, RASD1, MPI, IDH2, SMARCB1, GARS1, MS4A7, GHITM, RPUSD1, LY86, SERPING1, HNRNPH1, AREG, RAP1GDS1, PSMC4, TTI2, MCRIP2, SPSB2, PRCP, GZMB, PHACTR1, ZNF268, TMEM109, NAXE, HNRNPA2B1, RBM42, IGF1R, RPL4, SFT2D2, XRN1, CARMIL1, H3-3A, NUDT3, CFL1, CAPN1, HLA-A, TTYH2, BCAT2, ETV6, PFKFB2, CCDC86, STMN1, ZNF814, UCP2, SMN2, GHDC, APEX1, HBEGF, VIM, URM1, COPS7B, CLEC4C, DNAJC13, UBE2H, CCT5, ALDH7A1, YIPF2, SOX4, AHR, SH3TC1, CYCS, FECH, FCER1G, CDC37, LYRM2, SLC12A2, FANCD2, PRR13, OAZ1, APH1A, MT1F, ARHGAP24, ADAM19, PSMG3, CENPF, KHDC4, SESTD1, DNAJC4, PPP1R14B, DHCR7, TOP3B, INTS1, PPP3CA, IFIT1, MS4A1, ARL4A, TREX1, CNNM2, TUBB1, CD63, SPON2, RAD23A, SP110, SLC35A4, TMEM179B, TMEM129, VIPR2, CASP1, GNPTG, BCL11A, DNAJC14, TCL1A, SIGMAR1, CCDC200, YWHAB, ID1, NAA40, RPS2, SMARCAL1, CAP1, ISCA2, FTL, RASGRP1, RBM6, SYCP2L, FKBP1A, SLC25A45, TUBB, RNF5, ZNRF2, KYAT3, BAG6, PGK1, CFAP119, KANK1, NBN, NUMB, TRAPPC2, NUB1, DCANP1, FTSJ1, RAB1B, THEMIS2, DNASE1L3, CD58, RNF126, ARHGAP9, DYNLRB1, TSC22D3, SUMO3, COPS8, RGS19, NUCKS1, ITM2C, C18orf32, PIP4K2A, ZWINT, TLE3, MLF2, SERPINB9, DPH1
Column: 41467_2020_16217_MOESM10_ESM.xlsx-pDC_negative_module-Gene_names_in_modules_determined_by_WGCNA_in_pDCs_of_ZIKV-uninfected_patients
Caption: analyzed cell populations. As demonstrated in Fig. 5a, Supplementary Fig. 3a, and Supplementary Data **7**  Supplementary Data 7

Genes (140): C2orf68, STRADB, LETM1, TIMM23, PPP2R3C, B4GALT1, PCK2, RANBP2, STRADA, ZNF362, ABI2, NPIPB5, APOBEC3C, TUBB4B, HEG1, TECR, CUX2, SMCHD1, S100A10, TPR, FGR, IFI30, CBX4, SEC14L1, KRABD4, GIGYF1, PTMS, H2BC5, TALDO1, AR, KIF18A, BANP, HS3ST1, IRF7, WDR77, GNG7, IGFBP3, P3H1, AEBP1, TAF1B, ARID5A, FGD2, IKZF3, OAT, H2AZ1, ALDH6A1, VAMP1, CD48, CEBPD, TRAPPC1, STK11IP, RGCC, TMEM107, ARHGAP27, VAMP2, PDK2, HSPD1, LRRC37A2, CAPZA2, MIDEAS, VPS52, PTPRS, ARAF, SDCBP, OAZ2, BCL7A, RAB5B, MRPL49, FLOT2, PEX19, IFNGR2, DPYD, SLC2A6, TIMM17A, TACC1, ATP1B3, ZHX2, CHPF2, ACCS, NINJ1, PLP2, DENND10, LRRK1, MVB12A, PTOV1, DCAKD, PRKCSH, TPI1, ACBD6, JAK3, ITCH, MAPRE2, SLC16A3, TMEM204, IFITM3, SCAMP5, RFC2, EPHA2, CRYZ, PPP4R3A, PRPF3, PARP14, LAT2, STAT2, TSPYL1, FOXP1, CDK5RAP2, SAMD9, SNRK, C1orf162, ACAP1, NREP, CD68, C1orf56, TRAF4, AGER, LIMD2, RUBCN, CDK9, LYZ, PDCD6, BMS1, DOK3, MDM4, TYMP, CSNK1E, UCK2, DERL3, ARID3A, SEMA7A, BLOC1S3, FMNL3, PLEKHD1, MRM3, PSENEN, CFP, ST6GALNAC6, CFD, MMADHC, SACS
Column: 41467_2020_16217_MOESM10_ESM.xlsx-pDC_negative_module-Unnamed_1
Caption: analyzed cell populations. As demonstrated in Fig. 5a, Supplementary Fig. 3a, and Supplementary Data **7**  Supplementary Data 7

Genes (103): RAB5C, SH3KBP1, USP5, NUCB1, MKI67, LARP4B, KLHDC8B, ALOX5, CBX6, ZNF224, CD14, TMEM43, DPYSL2, TAPT1, TSPAN32, OXA1L, ASGR1, LAPTM5, COLGALT1, HNRNPUL1, TULP4, CHPF, GSAP, AGTRAP, PAPLN, SERINC3, CEMIP2, MNDA, SLA2, KLF2, CNOT9, ZNF559, PGAM1, RSKR, KLHL13, LAMP5, NCF2, DYNC1LI1, NUCLEOLIN, HMGB2, GAPDH, OST4, SCPEP1, RAP2B, YBX3, IRF2BPL, HHEX, SLC43A3, NASP, UBE2D4, HSPA6, GCA, FCGR2B, TLK1, ALOX5AP, FAM234B, SKAP1, CNPY3, ANXA2, SHKBP1, ANXA6, GIMAP7, LILRA4, TPST2, IL2RG, SLC37A1, ACTB, RPL5, SYNCRIP, P2RX5, EDC3, PEX10, BCL2A1, SLFN12, RAP1B, TENT5C, LIPA, TMC6, VEGFB, IFT88, TCOF1, SLC1A5, S100A4, MCUB, PLEK, ENTPD1, TSPO, AP1S2, ZBP1, SGK1, PPA1, C6orf62, CXCR3, EIF2S3, TYMS, CCL3, PCLAF, FGL2, ZNF493, ZNG1B, ACTN1, MAPK6, ITGB7
Column: 41467_2020_16217_MOESM10_ESM.xlsx-pDC_negative_module-Unnamed_2
Caption: analyzed cell populations. As demonstrated in Fig. 5a, Supplementary Fig. 3a, and Supplementary Data **7**  Supplementary Data 7

Genes (115): GPSM3, FPR1, IFT57, HCFC1, PTPRM, AHNAK, HSPA9, KLHL5, DDA1, DENND4B, AZIN2, SLC2A3, FOS, H2BC21, INTS3, RHOH, JUN, GGT1, RHOF, SIRT2, SLC25A39, ADH5, UBE2W, SLC25A12, EXOC6B, CAPN2, MYO1G, HGS, MYO15B, BIRC3, FOXRED2, PIAS1, GANAB, CLEC10A, RAB31, ELK1, TYW1, SGPL1, AOAH, SLC30A5, PCDHGC3, AIRIM, GGA3, STX17, POLR3B, TNRC6B, PLBD1, LENG8, TAPBP, MVP, COPB2, GNG11, CHAC2, ATOSA, RALGPS2, SMN1, VCPIP1, CD55, ATP2B1, TNFAIP8, ZYX, IDH3B, ATG16L2, SLC35F6, GPM6B, SIKE1, HMGA1, CD27, ACSL1, EGR1, RAB32, CTC1, SPTLC2, CYB5R3, GORASP2, TMEM184B, SCAMP2, CTDSPL2, MTCL2, NPC1, LRRK2, PUDP, MAPK1IP1L, DUSP1, SAMD9L, HIVEP1, PACSIN1, PER1, U2AF1L4, PHGDH, ZNF444, CBFA2T3, ATP2A3, RRP15, SCARB1, VDAC1, PGGHG, IQGAP1, LILRB1, SNRPN, CD37, NECTIN1, SLC44A2, CMTM6, LYRM7, MAPKAPK2, NR4A3, ADAP1, UBA1, LY9, PPP2R5D, SLC9A7, MED8, SH2D3C, ZBTB43
Column: 41467_2020_16217_MOESM10_ESM.xlsx-pDC_negative_module-Unnamed_3
Caption: analyzed cell populations. As demonstrated in Fig. 5a, Supplementary Fig. 3a, and Supplementary Data **7**  Supplementary Data 7

Genes (90): ZNF524, CD8A, EIF4G2, RHBDF2, CD79B, UGGT2, HMOX1, BLVRA, IGLL5, SLFN5, IRF8, CCL5, SLC16A1, PELI1, CST7, LCK, KIF2C, LRRC36, CCL4, CAMK4, NLRP3, G0S2, CS, ANPEP, PTP4A1, USP44, FCGR3A, IER2, CES2, CDC7, SELPLG, SIL1, PPBP, TXNIP, TMEM120A, ID2, S100A12, GRPEL1, CALML4, CXCL8, TKT, FCN1, NOP2, SF1, STARD7, VCAN, ADAM28, ABCD3, GIMAP1, PRNP, S100A9, CCNY, FHIP2B, ITGAM, FLNA, ANXA11, CD226, MKNK2, RBMS3, TTC24, GZMK, TMEM70, RTCA, LILRB4, CENPT, PLD3, F2R, TOP2A, PLAAT4, CD83, GNLY, PNMA3, PPT2, SKAP2, GPR65, STX11, PICK1, NAGA, MYO19, CD4, BRD2, RBM23, TBC1D5, HYOU1, SOCS2, RAB29, TUBA4A, IMPDH1, BTAF1, OTUD1
Column: 41467_2020_16217_MOESM10_ESM.xlsx-pDC_negative_module-Unnamed_4
Caption: analyzed cell populations. As demonstrated in Fig. 5a, Supplementary Fig. 3a, and Supplementary Data **7**  Supplementary Data 7

Genes (86): APOL3, GFOD1, NF2, TIPE2, THBS1, GPBAR1, ARHGDIA, KLF4, CBX5, MAP4K1, PPP6R1, TBC1D10A, FCHO1, RHOT2, SULT1A1, LRPAP1, TC2N, UBE2C, TLR8, SP140, ACTR3, LTA4H, SH3BGRL3, HYCC1, TIMM50, BORCS6, NRP1, VNN1, TPP1, GASK1B, CREB3L2, HSDL1, CRTC2, ZFAND5, PRR14L, DPF2, GRAP2, NCSTN, TPX2, THOC3, BET1L, CD163, NOTCH2NLA, NUP188, CNP, AP1G2, KIF11, APOBEC3B, INKA2, TMTC2, CLSPN, SPIB, IFIH1, CRYBG1, CRELD2, GFOD2, ZBTB44, HK1, ATG5, RHOU, SPOPL, SLC30A1, RMND1, PHF20, MPEG1, DPM1, CES1, PLD4, DIPK2A, CEP152, ARPIN-AP3S2, TMX2, SCAMP3, CTTN, LYST, POLQ, MPP7, DENND6A, SF3B4, ZNF570, MYO1F, PIGT, MPHOSPH9, HNRNPR, TRIB2, ZNF512
Column: 41467_2020_16217_MOESM10_ESM.xlsx-pDC_negative_module-Unnamed_5
Caption: analyzed cell populations. As demonstrated in Fig. 5a, Supplementary Fig. 3a, and Supplementary Data **7**  Supplementary Data 7

Genes (85): RAD51, ARID5B, PSTPIP1, RPGRIP1, ERC1, MASTL, MTHFD1, ACY3, LY75-CD302, AKR1B1, CCNA2, CD59, CYTIP, PCTP, SLC7A7, BAK1, NLRC4, UBAP2L, PPP4R1, CCNG1, LIMS1, ZFAT, KIF21A, VCP, AHCYL1, UBE2D1, PPT1, CRISPLD2, KIAA0232, ISG20, SMS, MPST, HSF1, CCPG1, AAAS, TMEM254, TRAF3IP3, LGALS2, SERTAD2, ATP13A2, CCND2, DDB2, NLRP12, DHRS7B, EML6, FAM193A, NUP54, NFE2, NDC1, RASSF4, CYYR1, APLP2, SMC4, LGALS3, CISH, SAMSN1, SLC24A4, PLVAP, ANXA1, PALD1, MCM2, CTSH, GBP4, PCCA, PTGS2, ENC1, FANCA, ZDHHC1, NR4A2, GBP2, MTSS1, IER3, SIRPA, P2RY12, ZNF618, ATG3, GATAD2B, RNASE6, TUBA1A, TCF4, ATP6V0C, COL4A4, CTSS, HMOX2, HADHA
Column: 41467_2020_16217_MOESM10_ESM.xlsx-pDC_negative_module-Unnamed_6
Caption: analyzed cell populations. As demonstrated in Fig. 5a, Supplementary Fig. 3a, and Supplementary Data **7**  Supplementary Data 7

Genes (383): HBEGF, FOXRED2, ARID3A, NLRP12, ZBP1, ATP2B1, SAMD9L, STMN1, HNRNPH1, SLC2A3, KLF4, ADAP1, RASGRP1, IKZF3, KLF2, ACSL1, LYST, BLVRA, NAA40, CD14, ATG16L2, HLA-A, HEG1, SERPINB9, FOS, GBP2, KCNN4, TRIB2, CYTIP, RBMS3, TAPBP, CFD, PPP3CA, TNIK, SLC1A5, MCUB, SLC30A1, S100A8, NLRC4, ALOX5AP, SMCHD1, BAK1, RGCC, NBN, GIMAP7, RAB32, PLAAT4, CBFA2T3, NUB1, GIMAP4, TXNIP, SOX4, TOP2A, FGD2, CD163, HCFC1, PRCP, PCLAF, LILRB4, CCNA2, LILRB1, CAPN2, ARID5B, MASTL, CXCL8, ASGR1, CRISPLD2, ALOX5, TTI2, IFITM3, LAMP5, TLR8, PCDHGC3, PHACTR1, RUBCN, GZMB, GZMK, ZNF618, RMND1, CD27, APOBEC3C, IDH2, ID1, MYO1G, VAMP2, TTYH2, NFE2, TUBB, HSPA9, TSPO, TPX2, IFNGR2, RAB31, RAP2B, CST7, AHNAK, HNRNPUL1, IFI30, SCPEP1, TMEM107, ETV6, TPST2, RHBDF2, CNP, SLC16A1, CFAP119, PARP14, TIPE2, TRAF4, MCM2, VCP, DOK3, SLC16A3, ENTPD1, ZNF362, HK3, LTA4H, IFIH1, RHOF, H3-3A, RAB20, DPYD, NASP, TMEM109, UBE2C, HMOX1, SLFN5, MIDEAS, KLHDC8B, GBP1, ADAM19, LARP4B, FANCA, GATA1, MNDA, FPR1, MT1F, IGFBP3, PLBD1, FGL2, KLHL13, ATP13A2, CENPF, ZNRF2, ITGAM, SELPLG, NRP1, IGLL5, C5AR1, RHOH, ZWINT, TNFAIP8, CEP152, CALML4, ACTN1, TLE3, CARMIL1, STX17, RAB5B, P2RX5, SAMD9, XRN1, KCTD15, NPC1, TESC, NOTCH2NLA, NF2, CD83, FAM234B, RNF5, TPP1, AREG, ARHGAP9, SLC9A7, CBX4, EPHA2, DNAJC4, CEMIP2, SLC44A2, GARS1, ID2, APLP2, NR4A2, CRYBG1, NREP, C1orf56, PRPF3, HHEX, IER3, NUCB1, SP110, TKT, MAPRE2, ANXA1, SLA2, ARHGAP27, S100A12, CD59, SEC14L1, HMGB2, DNAJC14, IRF8, CES1, TNRC6B, PPBP, CCND2, CRYZ, SERTAD2, VCPIP1, LIPA, TYMS, CREB3L2, CCNG1, STAB1, NR4A3, SFT2D2, U2AF1L4, ARHGDIA, TUBA1A, CEBPD, MKNK2, AHR, H2BC5, AGTRAP, THBS1, PSTPIP1, CNOT9, NUDT3, CD58, CCPG1, C1orf162, CYB5R3, CNPY3, COLGALT1, SH3BGRL3, DUSP1, ARID5A, VCAN, LAT2, GAPDH, TMTC2, ANPEP, RNASE6, MYCL, APOL1, TREX1, BCL2A1, SH3TC1, TACC1, G0S2, ADAM28, TUBB4B, CBX5, CCL5, PHF20, SLC24A4, CTSH, UCP2, LY75-CD302, HK1, VAMP1, FLNA, PTP4A1, HS3ST1, SERPING1, QPCT, SAMSN1, AR, AP1G2, SCARB1, THOC3, ZNF444, PHGDH, LY9, SGPL1, LYZ, GFOD2, FCN1, TCOF1, NECTIN1, UCK2, TLR4, APOL3, ARL4A, OAT, PPP2R5D, ISG20, F5, BIRC3, SEMA7A, SLC37A1, PRNP, LAPTM5, GNLY, MPI, IFIT1, TREM1, SKAP2, TRAPPC1, SNRPN, ITM2C, AP1S2, TUBA4A, NINJ1, ANXA6, MVP, H2BC21, PPT1, PCK2, APEX1, MVB12A, TRAF3IP3, SLC25A39, DNASE1L3, ITGB7, IER2, JUN, DHCR7, LY86, PLEK, MYO1F, CD226, RPL4, ZBTB43, NLRP3, GASK1B, APOBEC3B, MTHFD1, PTGER2, H2AZ1, S100A4, NPIPB5, HSPA6, PBX1, CD4, CCNY, TCF4, ZHX2, PELI1, CISH, LIMS1, S100A9, STK11IP, SLC2A6, MTSS1, MPHOSPH9, FCGR1A, CASP1, TYMP, PTOV1, PDK2, ATG3, RALGPS2, SP140, MS4A1, TENT5C, RPL5, GBP4, OAZ2, PPA1, CAMK4, SPTLC2, SLFN12, GCA, STAT2, CTSS, TSC22D3, EGR1, TECR, ENC1, CD1D, STX11, F2R, THEMIS2, UBE2D1, GSAP, DDB2, GPR65, IGF1R, FCGR2B, SOCS2, SGK1, IRF7
Column: 41467_2020_16217_MOESM7_ESM.xlsx-ZDG_pDC-Supplementary_Data_4_ZIKV_dependency_genes_in_pDCs_between_ZIKV-infected_and_ZIKV-uninfected_patients_FDR_0_05_and_log2FC_0_58
Caption: in each of the analyzed cell types. We observed that 165, 30, 129, and **4**  Supplementary Data 4

Genes (381): MCM2, NLRP3, CD59, ZNRF2, S100A9, RUBCN, NUDT3, PTOV1, KLHL13, EGR1, ATP2B1, NASP, MNDA, SH3BGRL3, ZBTB43, CEP152, MTSS1, JUN, CCL5, ATG16L2, TMEM107, ITM2C, HK1, TRIB2, KLHDC8B, XRN1, STX11, UBE2D1, PSTPIP1, ITGB7, NREP, CCND2, PLAAT4, SEC14L1, FGL2, PPA1, G0S2, DNASE1L3, HSPA6, MKNK2, ARHGDIA, F5, PRPF3, H2BC5, TTYH2, GIMAP7, SLC24A4, MYCL, MYO1F, NR4A2, SCPEP1, RGCC, PLEK, PHGDH, ISG20, TIPE2, KLF2, TPP1, TLR8, TNIK, SMCHD1, TNFAIP8, TUBB4B, H3-3A, ITGAM, TREM1, SGK1, TOP2A, VCAN, CENPF, CRISPLD2, RAB5B, HLA-A, QPCT, CES1, THOC3, ARID5B, NLRC4, BAK1, SGPL1, SPTLC2, PRNP, CYB5R3, CBX4, ARHGAP9, AREG, PCLAF, GSAP, TCF4, TRAF3IP3, APOBEC3B, ZNF444, SERPINB9, HMGB2, CRYZ, HEG1, PHACTR1, APEX1, ASGR1, IKZF3, SCO2, TACC1, GBP4, LILRB4, RASGRP1, SLC16A3, SELPLG, ANPEP, SLA2, ID1, HNRNPH1, SAMSN1, GZMB, NLRP12, HCFC1, RNF5, S100A4, IER3, TCOF1, CD27, DNAJC14, NINJ1, NF2, THEMIS2, HHEX, BCL2A1, PRCP, CD58, STAT2, CD4, CBFA2T3, PTP4A1, OAZ2, RHOF, TKT, TAPBP, CASP1, LAT2, SLC44A2, U2AF1L4, ARHGAP27, PPP3CA, RBMS3, CCNG1, CNOT9, PBX1, FCGR2B, ANXA1, TYMP, SERTAD2, UCK2, ANXA6, HBEGF, VCP, FGD2, ACSL1, IFNGR2, TXNIP, HSPA9, CCNA2, CST7, IER2, CFAP119, CEMIP2, ALOX5AP, H2AZ1, GASK1B, APOL1, TLE3, CCPG1, TSC22D3, CNPY3, FCGR1A, SP140, LY75-CD302, DNAJC4, RHBDF2, ADAM19, ZBP1, MVB12A, F2R, HNRNPUL1, GFOD2, AHNAK, NUCB1, SLC2A6, ADAP1, SLC37A1, MAPRE2, IRF8, CEBPD, S100A8, TRAPPC1, PHF20, VCPIP1, TPX2, ARID3A, GCA, CALML4, IFIT1, HMOX1, FAM234B, NRP1, ENTPD1, IFITM3, LILRB1, SOX4, LAPTM5, CARMIL1, TYMS, C1orf56, TUBB, DPYD, CBX5, KCNN4, BIRC3, LYST, PCDHGC3, RPL4, HK3, IGF1R, GZMK, ZNF362, FCN1, TLR4, IDH2, ZWINT, RAB32, CD226, MIDEAS, APOBEC3C, CNP, RAB31, RPL5, PDK2, LAMP5, MYO1G, FOS, GATA1, STMN1, LARP4B, PTGER2, UBE2C, TMTC2, ATP13A2, NPC1, CISH, CXCL8, PCK2, LY9, CFD, SLC16A1, TSPO, NR4A3, ATG3, DUSP1, SLC30A1, SLC9A7, SOCS2, FANCA, OAT, GNLY, TUBA1A, NECTIN1, NPIPB5, LTA4H, TESC, TMEM109, RMND1, AP1S2, RAB20, ALOX5, BLVRA, IGFBP3, S100A12, VAMP1, CCNY, NFE2, SLFN12, LIPA, IRF7, CREB3L2, HS3ST1, NUB1, CAMK4, TENT5C, CD14, SNRPN, IGLL5, CTSS, GBP2, PELI1, STK11IP, MVP, H2BC21, TECR, ZNF618, STX17, DHCR7, FLNA, ARL4A, C5AR1, FOXRED2, EPHA2, AGTRAP, RAP2B, TRAF4, PPP2R5D, SH3TC1, MTHFD1, ETV6, MPI, LYZ, ZHX2, MASTL, SLC25A39, DDB2, NBN, CTSH, CAPN2, RALGPS2, CYTIP, C1orf162, SAMD9L, TREX1, CD1D, SKAP2, APLP2, PPT1, SEMA7A, ID2, CD83, PARP14, PPBP, PLBD1, SP110, GAPDH, DOK3, SLFN5, MPHOSPH9, GPR65, IFIH1, LY86, SFT2D2, ENC1, IFI30, SLC2A3, P2RX5, MCUB, CD163, MT1F, RHOH, AP1G2, MS4A1, UCP2, NAA40, SCARB1, TPST2, AHR, STAB1, APOL3, SAMD9, VAMP2, GBP1, TNRC6B, RNASE6, SERPING1, GIMAP4, THBS1, ARID5A, AR, FPR1, COLGALT1, ADAM28, ACTN1, TUBA4A, KLF4, KCTD15, SLC1A5, TTI2, LIMS1
Column: 41467_2020_16217_MOESM7_ESM.xlsx-ZDG_pDC-Unnamed_1
Caption: in each of the analyzed cell types. We observed that 165, 30, 129, and **4**  Supplementary Data 4

Genes (22): NINJ1, IFITM3, LAPTM5, GPR65, MPI, KLHDC8B, AREG, TYMP, CBX5, ADAM28, NUCB1, NREP, PDK2, DNASE1L3, OAZ2, ATG3, CEMIP2, MYO1G, TYMS, TRIB2, SLC24A4, VCPIP1
Column: 41467_2020_16217_MOESM7_ESM.xlsx-ZDG_pDC-Unnamed_8
Caption: in each of the analyzed cell types. We observed that 165, 30, 129, and **4**  Supplementary Data 4

Paper: PMC7229207 (part 5 of 8)
